Paper: PMC11657021 (part 1 of 2)
Gene lists read by software from the paper's tables and supplementary files (Rummagene). Names were converted to human gene symbols, whatever the organism studied; row order is not kept.

Column: ALL-79-3385-s003.xlsx-S3-Unnamed_1; ALL-79-3385-s003.xlsx-S3-Unnamed_5
Genes (93): NIT1 SKA1 ME3 CDK5RAP2 H2BC8 H3C10 CLCN2 H2AC6 H3C14 AHNAK2 TAX1BP3 H3C2 DOK3 UST TTC32 GNG11 ARNT NMB GABRE SRSF5 H2BC21 OVOL2 H2AC19 FZD4 KAT2A GUK1 PRSS23 H1-3 ADAM17 COQ10B PJA1 CTAGE1 AHI1 H2BC11 ACKR1 TAX1BP1 H3C15 MYCBP MITF H2BC12 H3C11 CFAP126 LPCAT1 H1-2 RUBCNL BTBD10 H2BC13 RBM14 AHNAK GOLGA2 DNAJC1 MYO1D PLEC N4BP3 IGFBP4 H4C2 EFL1 POC5 PHACTR3 AR ZNF480 CENATAC ADGRG2 ZFAND3 MARVELD1 TENT5B H2BC5 FNTA H2AC8 FAM110C UBTF SRSF2 MAPRE3 PODXL LAMA5 MARCKSL1 COG3 NEK6 LTAP1 LCN2 H2AC18 H3C7 DUSP16 RPGR CENPV SLC37A3 NGLY1 AXL KIF16B JUND ERN1 PIK3R1 NFKBIB

Column: ALL-79-3385-s003.xlsx-S4-Unnamed_1
Genes (365): LIMD2 BEND6 DSP VCL COL4A3 NDUFS2 EFR3B PNMA2 ITM2A DIAPH1 KCTD10 BCLAF3 POTEI LDLRAD3 TMEM98 ARHGAP45 TSKU RSPH9 RHOB SYT1 ARHGEF26 SPTBN2 CDKL4 SASH1 FAM181B TIMM21 SLC45A4 KRCC1 VGLL4 UNC5D AMBRA1 GRAMD1B PROSER2 PDPN FUCA1 CCDC30 ZNF333 REPS1 HLA-B PCBP1 RMND1 ZNF25 PABPC1L CYP2U1 BZW2 SNAPC3 BMPR1B DZIP3 COL18A1 GTF3C2 AHI1 GPM6B MCOLN2 WSCD1 HLA-G GPC2 CDCP1 VPS33B TTLL7 DCBLD1 MYCL MEX3B PEX1 ADGRA3 VAMP8 CNR1 SCLT1 IGFBP7 MRC2 BCAS4 DISC1 GNG4 PDE6D SPINT2 MICAL1 ODAD4 ZNF518B LAMP1 RPP21 TTC12 P2RY11 NDRG4 ZNF888 CAPS2 DMTF1 AXIN2 PSTPIP2 ASPNAT QTMAN CCDC112 DMGDH ACSL1 RIN2 STON1 ARHGAP20 CDH3 STEAP1 EVC2 ADAM19 EFEMP2 ITGA7 ZNF641 SIM1 GAB2 LYRM1 CSPG5 PLEKHH2 POTEM NSD2 ZSCAN18 POPDC1 NEK6 ITPA GPR137C CCDC148 ZNF347 BTBD8 SAA1 ELOVL4 TMEM169 ZNF486 CARD11 VSTM2L FSTL1 C22orf23 ZNF718 SMO FYN FAT3 RBM24 PLEKHH1 BTBD3 ZCCHC24 CPNE8 BAG3 CA2 ECM2 TSPAN33 RAB3GAP1 FASTKD5 ZC3H6 CNTFR PDE8A CDKL3 ZNF732 PLAAT3 DRC2 EPB41L4A SH3BGRL2 LAMC2 EFNA5 CYP39A1 ZNF844 DPP4 POLB WSB2 PLCE1 PRKACB GPC4 ITPKA NDUFS3 ACTB RINL NDUFAF5 SH3KBP1 GPR155 GRTP1 HMGCL FHDC1 INPP5E HOXB3 PFDN5 EPGN ARHGEF5 ZFYVE28 GRAMD2B STK32C ENPP1 NIPSNAP3B SPINT1 GALNT12 NEGR1 SPATA7 CDON ELAPOR2 CLMP FBN1 LRP4 FCHSD1 KIAA1217 MYH9 MME DGKQ RHBDD1 RAB2B MEGF6 ETV1 AKAP9 KIF5C CEP19 EDARADD DSC3 TRIM36 ZNF737 SZRD1 B2M IRF6 POTEE CRYZL1 ATRNL1 TIRAP FAM149A HNF4G BRCA2 TNFRSF11B SPECC1 GGPS1 EPB41L2 STX18 TCF7L2 TBCK FBF1 ZNF724 LHFPL6 DAB2IP EZR IDH3A TRUB2 DRC10 NCOA1 HHIP OR2A4 HOMER1 LY75 SLFN5 IGFBP2 RIN3 SLC25A27 ZFPM2 NUDT17 GUCY1B1 ZEB1 LAYN SGIP1 CHCHD10 ZSCAN30 ATP6V0E1 RASA4B TUBA4A TOB2 DCP1B SLC16A2 GCNT2 CLUH PGF GKAP1 ZNF563 MAPKAPK3 NPHP1 SERAC1 SEMA6B ZC3H4 SRGAP2C SLC16A10 TTC21B CFAP69 ENPP5 SYNM CRYBG3 KIAA0319 LYPD6 NID1 WASF3 ZNF18 KRT6B WFDC2 KCNT2 GHR ACTN1 ZNF83 TRPC1 RUNX2 ARMCX2 VWA5A DMXL2 CDH1 BIK NAPA EPAS1 HLA-C TACSTD2 NUAK2 LDLRAD4 ATP5F1B ACTN4 RHOT1 SETD1B MYEF2 KIF3B ATP1A1 ARHGEF40 AGAP1 ATP6V0D1 SLC39A8 C17orf58 CCDC171 CNTNAP3B EIF4A3 LRRC75B POTEJ TCTN3 ELAVL2 NIT1 BMERB1 GPSM3 CERS6 FAM221A STEAP3 ANKRA2 FBXO36 ZNF429 SHANK2 OGDH C1orf115 FBXL17 CGNL1 RGS5 TBC1D8 INTU ICA1 NRIP3 SDK1 SMAP1 CD63 CYGB ABCA8 HIPK2 SFRP1 WIPF1 JAZF1 LCA5 LMO7 SRRT CFAP20DC S100A8 LEPR ARSK S100A9 AK9 PPM1H COL4A2 TMC5 NFIX ACAT1 H2BC9 UNC119 ABCA3 TLN2 BDNF GRAMD1C CRMP1 EVC NHS PPIF ZNF668

Column: ALL-79-3385-s003.xlsx-S4-Unnamed_5
Genes (367): CPNE8 EIF4A3 LY75 GRAMD2B KCNT2 ACTN1 GRTP1 KRT6B DMGDH TSPAN33 TBC1D8 POLB CDH1 RHOT1 RINL HHIP GNG4 SYNM VGLL4 KIF3B ASPNAT RGS5 BCAS4 ANKRA2 SETD1B DSC3 DRC10 BMERB1 STK32C LDLRAD3 STX18 SLC39A8 EPGN ZNF518B VWA5A CFAP69 KIAA0319 ELOVL4 SH3BGRL2 TBCK RHBDD1 MCOLN2 POPDC1 FASTKD5 ATP6V0E1 MYEF2 ACTN4 ATRNL1 EPB41L2 CCDC148 INPP5E NDUFS3 EPAS1 WSB2 TRPC1 AK9 TIRAP ZNF724 HLA-B NSD2 ZNF25 B2M GAB2 KIAA1217 EVC2 CHCHD10 NFIX ENPP5 FAM149A WSCD1 ADGRA3 MT-ND3 CNR1 CLUH SLC25A27 ICA1 OGDH FAM221A TCTN3 ZNF668 COL4A2 C22orf23 CCDC30 ZNF844 BZW2 ABCA3 EZR ITPKA LAYN AXIN2 EPB41L4A CFAP20DC ZNF18 OR2A4 BRCA2 TRUB2 SAA1 NEK6 SERAC1 FBF1 INTU SLC16A10 SGIP1 CRYBG3 ZNF347 VSTM2L ZNF888 ITM2A DCBLD1 WFDC2 CYP39A1 SNAPC3 IRF6 ZNF486 SFRP1 RAB3GAP1 NAPA RSPH9 GALNT12 MAPKAPK3 LIMD2 DGKQ GHR ZSCAN30 CGNL1 C17orf58 FAT3 BCLAF3 HOMER1 TMEM169 ZNF83 NRIP3 S100A9 ELAVL2 IGFBP7 NUDT17 SASH1 ARMCX2 CSPG5 TTC12 CERS6 NPHP1 PPM1H VAMP8 ABCA8 MICAL1 UNC119 RMND1 LYPD6 HMGCL MYH9 FYN BTBD3 NDRG4 NCOA1 ZNF718 STEAP1 NEGR1 FBN1 ITGA7 POTEM CEP19 PDPN ENPP1 DMTF1 LDLRAD4 DMXL2 MRC2 CDH3 ZSCAN18 CRMP1 ZNF333 WIPF1 KCTD10 SRRT RHOB GRAMD1B TUBA4A DRC2 EFNA5 PDE8A GCNT2 REPS1 ACSL1 TOB2 GRAMD1C NDUFS2 RAB2B LRP4 SEMA6B STON1 ZNF737 ARHGAP45 ZCCHC24 SPINT2 CNTFR ZEB1 COL18A1 CNTNAP3B ZNF641 KIF5C ITPA ZNF563 ELAPOR2 BTBD8 SRGAP2C PFDN5 JAZF1 DPP4 TNFRSF11B MYCL SZRD1 ZC3H6 FBXL17 GTF3C2 WASF3 PNMA2 GPR137C CYGB SLFN5 ATP6V0D1 TLN2 SHANK2 P2RY11 CDKL4 FHDC1 SPATA7 ARHGAP20 RUNX2 GPSM3 ETV1 TIMM21 NUAK2 BDNF SMO SMAP1 TMEM98 SCLT1 PLAAT3 LRRC75B RPP21 POTEI LEPR CDCP1 EFEMP2 PPIF SH3KBP1 CRYZL1 GPR155 POTEJ RASA4B CLMP IDH3A STEAP3 ODAD4 ARHGEF26 DZIP3 VCL BEND6 SLC45A4 SDK1 NIPSNAP3B C1orf115 CA2 PGF BAG3 PLEKHH1 FAM181B FUCA1 ARHGEF5 COL4A3 DIAPH1 CAPS2 ARHGEF40 EDARADD MEX3B PCBP1 NIT1 HLA-C ZFPM2 RIN3 TTLL7 S100A8 ARSK TRIM36 GGPS1 SIM1 GPM6B TTC21B NHS SPTBN2 CDON DISC1 CDKL3 HLA-G LYRM1 SLC16A2 ZNF429 AHI1 SYT1 DAB2IP POTEE PABPC1L RBM24 AMBRA1 TMC5 HNF4G ZNF117 SPECC1 LCA5 FBXO36 PSTPIP2 AKAP9 DCP1B TSKU ZC3H4 FSTL1 DSP MME CARD11 MEGF6 NDUFAF5 TCF7L2 PEX1 QTMAN ATP5F1B H2BC9 ATP1A1 PLCE1 ACAT1 ECM2 SPINT1 HOXB3 UNC5D BMPR1B ZFYVE28 EFR3B HIPK2 LMO7 PLEKHH2 LAMP1 NID1 PRKACB GPC2 IGFBP2 CCDC112 LHFPL6 FCHSD1 CYP2U1 EVC LAMC2 PDE6D AGAP1 VPS33B CD63 KRCC1 ZNF732 ADAM19 PROSER2 CCDC171 GPC4 GKAP1 BIK ACTB TACSTD2 GUCY1B1 RIN2

Column: ALL-79-3385-s003.xlsx-S5-Unnamed_1; ALL-79-3385-s003.xlsx-S5-Unnamed_5
Genes (125): RBKS ARL4C CNTNAP3C MRPL4 FARP1 CNTNAP3 CHD4 KIF18A SFXN3 MECOM UNC13D RUVBL1 GCNT2 BPGM DLGAP5 MEF2A SACK1D IL20RB CIRBP XPNPEP3 TTK INTS8 ABCA8 ANKRD12 KLF12 IFI44 CRY2 PPME1 CNTNAP3B NQO1 SAPCD2 BUB1 CD320 ZNF84 CCNF BRME1 HYLS1 ACLY ARHGEF39 KIF14 CDCA2 TFB1M GPNMB TMEM185B NPNT VGLL4 RNF7 PYM1 GJC1 PER2 PIM2 NME4 RAB3D HSD17B7 GOLGA8A MICB NLRP2B KLF2 EFCAB13 APRT NPIPA9 CDC25C NID1 VPS33B PYGL ARMCX4 FOCAD ZEB2 GPR137C PSRC1 ADISSP PFKFB4 KIAA0586 PRR11 ARHGAP5 FAM110B EML6 CAMK2G MAGI2 ANKH RNF152 PLPBP RELT TTLL7 TCF7L2 PDLIM3 AMY2B SEC63 HIPK3 RARS1 CUX1 C5 RUVBL2 MAPKAPK3 ANKRD11 PGF TRPC1 ANP32A CCNB1 PRSS21 OTUD3 NT5E BGN STAMBP ATRNL1 FOXC1 WIPF1 FZD2 PIAS3 SLC19A1 SLC27A5 MED12L ZNF418 PLCB4 TRAP1 DPCD RNF103 SLC7A1 FBLN7 ZNF83 SPECC1 MRC2 SELENOP ZNF667 EVC2

Column: ALL-79-3385-s003.xlsx-S9-Unnamed_2; ALL-79-3385-s003.xlsx-S9-Unnamed_6
Genes (27): HSP90AA1 HSPA1A S100A16 S100A11 HSPD1 HSPH1 HSPA4 HSPB1 HSP90AB1 BGN SDC3 S100A6 PPIA APP GPC6 HSPA8 S100A9 HSPA13 HSPE1 S100A10 CALR HSPBP1 GPC1 S100A8 GPC4 S100A13 GPC2

Column: ALL-79-3385-s003.xlsx-S10-Unnamed_1; ALL-79-3385-s003.xlsx-S10-Unnamed_2
Genes (18): TTLL7 WIPF1 VPS33B SPECC1 GCNT2 GPR137C EVC2 ABCA8 MRC2 MAPKAPK3 TRPC1 ZNF83 NID1 VGLL4 CNTNAP3B ATRNL1 PGF TCF7L2

Column: ALL-79-3385-s003.xlsx-S11-Unnamed_10
Genes (1392): CDK5R2 CACNB3 EPN3 AAGAB ASAP1 SH3GL1 OSGEPL1 RNF20 TMEM170B CAMTA1 LPCAT1 SLCO1B3 ANKLE2 SELENOH NKAIN1 FARS2 TBCD SPTBN2 ZNF579 MICA SLC9A3 PCDHB6 MAPRE3 TEKT3 SLC26A1 POLE DNAAF11 DOT1L TMEM245 LRFN3 MAPK6 PTGES PRR23C ALG14 DHCR24 STRN CFAP299 WDR27 HELLS ANKRD55 SNX29 DUSP7 RAB40C MED4 MARCKS RASD2 DEFB129 PTPN14 LMTK2 BSN NAV1 GPC5 ZC3H12C STK38L CSTL1 HSPH1 ACOT7 ZMYM1 USF3 DDX46 CTC1 FOXQ1 ATP8A2 CHAF1B EML5 ROR2 MT1X FAM174A E2F8 VENTX AHSG RNASEK OR1E2 TMEM225 SPART ACOT4 NKX6-2 RNF157 DUSP22 NKX6-1 CYP2D7 ARL10 BAHD1 PREB TBX4 DOC2B CRABP1 SPR ZNF18 PLEKHG3 ZNF511 ABTB3 RUFY2 ZXDA FABP1 HES3 ZNRF3 OPHN1 OR14J1 SLC38A9 STX6 HLA-DMB PGLYRP2 SHANK2 ZNF221 PLCH2 DCP2 SETBP1 DOC2A STIMATE MBD4 ARHGDIG GPR61 KANSL1L FOXI2 APPBP2 HORMAD1 SCGB2A2 HCN3 NR2E1 TUBB SLC7A5 PKN2 IFNGR2 PEMT SCNN1B CCDC149 MYH10 ROBO2 HNRNPA3 HS3ST6 CLOCK FRMD4B PDCL3 ZNF614 SLC6A18 EFR3A ASXL2 TCP10L ATXN7L1 SLC38A7 GTF2H4 TLL2 DHX37 ZNF311 RBM46 SELENBP1 CCK HDAC4 RDX TMEM87B LHX8 DBP NPY ARHGEF10 SIN3A EEF2K PBX1 QSER1 RNF139 POMGNT2 CIAO1 DENR ZNF629 ZC3H18 DDX10 HSD17B2 ELOVL5 FER ICOS RBM33 PDK1 MNAT1 RUFY1 SMIM15 ANXA3 KCNK13 TMEM97 GRTP1 SLC49A4 ZNF879 C1QL3 NMU VSNL1 KCND2 ZNF229 ELMO1 TEX2 AGFG2 ZNF558 EXD2 TBR1 RGS7 PRRC2A MBLAC2 CCDC136 SH3RF2 KCTD14 B4GALNT3 HSPB1 RBM15 ARHGEF28 MRPS30 ARHGEF3 MBOAT2 TINAGL1 ZNF561 ZNF470 TENT4A ZNF500 LRPAP1 CHMP4C SEL1L CBR4 NUDT8 TM4SF4 JARID2 IFIT1B ASB5 USP22 CEACAM18 KY C3orf38 KPNA6 CLDN4 SPRY2 CUL1 MELK DISP3 ACOT2 CLIC4 CHD7 BTN3A2 ADRB2 SRI ZNF114 STK10 TP73 CENPI DTX4 ZNF516 DNAJC6 THSD7A ADHFE1 DNAH10 JOSD2 TVP23A BDKRB2 GALNT9 ZNF704 CHMP4B EIF4G3 HBA2 R3HDM4 KISS1R TRERF1 ATF7IP OTX1 SPICE1 SLC38A2 GRID1 GFPT2 TMEM190 ARMC1 CAPN8 TTC12 PPP1R15B GOLGA8B CLPB COL27A1 MORN1 RTL6 WNT7B DIP2C SNX30 BAZ1B SND1 SRSF11 JPH3 ADGRA3 CAPN15 DDI2 PDCD2L PIK3AP1 SACS ZC3H4 ZBTB38 LATS2 DNER SLAIN2 OR52W1 GMIP IL13 SLC19A2 FBXO39 RASGEF1B A4GALT TNS1 NPAS4 ADGRA1 DDX60L SOWAHD PGM1 PDGFRL ZNF235 CCN2 CCDC175 PPP1R14A PNRC2 SAMD12 ODC1 OTUD6B PLEKHH3 DNAH17 CLPX KLHL21 SAAL1 GNA12 ST3GAL5 IGLON5 RB1 DCBLD1 TPST1 ST3GAL4 CREG2 DEFB124 ERICH3 RP1L1 PTOV1 TSC22D2 RBP5 NRBP1 CHRNB3 CELSR1 GPX6 TMEM132C CYP7B1 RHOJ RMDN3 CCNO BMP8B RASGEF1A CPLX2 GPAM AKAP10 AHDC1 APCDD1 SPATA18 KIF6 POU3F3 SOX8 MROH6 TMPRSS13 PAXIP1 XXYLT1 SLIT3 HLA-DQB2 PRPS1 NRF1 SBF2 MTA1 ST6GALNAC5 DLGAP3 DLX3 MGMT PDS5B NRL USP36 KATNAL2 STK11IP COX20 PAAF1 PRSS50 DCDC1 U2SURP RAD52 ZNRF1 BMPR1B KCTD5 MTFMT MRC2 NEK1 HS6ST3 FAM135B GPX7 SULT4A1 DENND2A CDH4 HPS3 TMC1 HHEX CMIP NLK RFC1 PHETA2 FGD4 PDE1B BNIP2 ROGDI KCNN1 SUN5 RHBDL3 KLHL29 OGFR FOXO1 TMEFF1 PAG1 PACS1 TLR5 MPC1 TOPBP1 ATP13A3 MAST2 ATL3 MPP4 GNG7 NADSYN1 PRMT9 ZNF598 METTL21C COMMD2 UBA2 BOP1 PGR TACSTD2 WWOX TRIM68 KIF26A SARAF DYNC1I2 PA2G4 PSTPIP1 PODXL2 TMEM163 OR6C65 CCND2 ZBTB9 TMEM244 ALDH6A1 SOX3 DPY19L1 HLA-DMA NKX3-2 GPR20 MMP11 ERCC8 AGMAT NLGN1 SAMD14 HRNR SNTG2 DDX55 KIFC1 DACT3 CLPTM1L GREM2 TTC39A TXNL4A PAQR7 IL7 GGACT CHURC1 ZNF563 CLEC2L EFNB1 DDOST HGFAC FRG2B PPM1F CLK2 PRDM6 TMEM151A IL22 ARHGAP45 ZNF536 REST PRR16 RPL22L1 DBX1 INTS1 TOP2A PEX39 NBAS IZUMO1 NGFR PPP5C BRICD5 SETD2 FMNL2 MAP3K9 RCBTB1 PRKCA ZNF333 NXT1 SUGCT NAALAD2 ESPNL PDZK1IP1 MAML2 MAN1C1 CDC37L1 CD3E QTGAL ARL15 CDH8 ZBTB46 LHX5 H1-7 GTF2F1 CTNNA1 TUBA1C RYBP LOXL2 RASSF4 DNAJC13 TUBA3C UGT3A1 WDR59 TFR2 HOMEZ ASB1 KIF19 OSBPL1A ITGA8 TENM4 FOXN3 PDCD6 ZC3HC1 HACD1 CDH9 ADRA1B NSMAF H2AC16 CCBE1 CNTNAP2 DAB1 SBNO2 ANKRD28 TRAPPC10 TRHDE LYLDT1 SMYD3 SLC35F5 PHLDA3 DCXR PAX1 CLBA1 SOCS1 MIDN JAKMIP3 HOXB4 ZNF691 RADIL SYT13 RPH3AL RBM4 KLHDC7B ZC3H3 KLHL14 VPS52 SEC63 GET4 CFAP20DC CDH2 AZU1 SEMA5B KLHL28 OR2AG1 MTMR8 RAB3IL1 PAX9 RNASE3 XIAP MMP15 HIF1AN UAP1 ABCG5 PTCD1 SRSF4 HCFC1 CPNE5 PPM1E URAD FANK1 SATB2 MAP7D1 MUC5B H3-3B TRAF4 STC2 BDP1 ATP6V0D1 KHDRBS1 FZD8 EPS15 SNX9 SH3PXD2B GDI1 PRKCH COL4A2 ARHGDIA DNAJC5B C1QTNF8 IRF2BPL YY1 CMTM6 RASGRF2 TAP2 IVNS1ABP SCAF11 CFAP161 ADGRB1 FLG CENPB SUSD5 CWC25 LCP1 ST8SIA3 BCL7B ANKRD10 ARHGAP31 SNU13 BNIP3 IGFL3 DCAF12L1 TCF21 TNKS2 HOXC8 SMIM11 MLXIP METTL24 MUC2 PNMA2 ADCY2 IDI1 CHPT1 SYDE1 TPCN2 ATAD5 NUP93 GAPDHS KSR2 LHX2 PFN3 ZNF846 LDLRAD3 LRRK1 KLK4 MEST BLK HIVEP1 ELAVL4 NPHS2 C10orf95 FAM43B CEP72 ANKAR BOC WDR90 VWF DLX5 PXDN RAI2 TUBGCP3 RHCG PRPSAP1 PDE7B EFHC2 WNT3 ARID3A TRAF7 CRACDL SLC7A4 IL12B COL3A1 ZNF514 SLC25A28 ONECUT2 ZBTB33 ZNF764 ZNF827 HYAL3 FAM117B CYP26C1 ARPC3 CYTL1 DDX6 PAQR5 ZNF26 SACM1L TRIP10 EBF2 MYBPC2 CLRN3 PARP6 EBF3 C1R PRPS1L1 RUFY3 NYAP1 IL27RA OSR1 PRPSAP2 NARS1 ZNF784 THAP9 KIF26B CCNE2 PTDSS1 TBX2 C16orf90 CIMAP1D ZNF589 JSRP1 ZNF653 NME4 JUND COL23A1 TEKTIP1 GCM2 TRIO FLT3 SIRAL2 SIAH3 RASA3 RPS9 ERC2 ARHGAP23 VGLL4 PPP1R15A BAHCC1 HERC2 NELFE GLP1R FAT3 SNRPF RICTOR SLITRK2 CCNA2 SLC45A4 SERINC5 SPATA4 LRMDA ARHGAP22 ANKRD11 UBE2V2 DPP6 TOLLIP ANKRD42 CDC123 EIF3A LASP1 LPIN3 MBTPS2 PCSK5 LZTS2 NRROS MAST1 CCDC88C LHFPL2 MRFAP1L1 DOCK1 GLP2R NXN TMEM181 SRGAP1 EDRF1 USP42 GPSM3 FAM53B CARMIL1 PRMT8 MAGI2 DDAH1 BAIAP2L1 BMPR1A NDUFV2 GRID2 ART1 HMCN1 TRIM11 ZNF608 HFE PRSS36 NTPCR MBD3 COL26A1 GALNT7 SAYSD1 MEIG1 H4C8 GRIP1 ZNF267 UVRAG CEP70 CCAR1 LIN9 ATP6V1F AHCYL1 ZNF714 GRHL2 RBM25 TMEM243 NANP ARHGAP18 C2CD2 PPP4R3A PKNOX1 FHAD1 PSG3 RIPK2 NDUFS6 FAM81A IMMP2L VWA2 TSHZ3 NEO1 DCK SOS1 KHDC4 SSTR2 ARHGAP33 GRIP2 LEP FOXF2 HS3ST3B1 SCML4 PPP1R9B TRNP1 DYNC2I1 SMAD4 PDGFRA FAM47B PER2 KRTAP1-5 HLA-B SCTR FMN2 ACO1 ESYT2 RGS6 TRAM1L1 CUEDC1 TMEM63C PTPRG KIF5A GPR78 LAMC3 GTF3C6 EXPH5 DBF4 ROBO3 NOL10 MTMR12 ZNF420 ZNF524 IFI27L2 AIFM2 EPHA4 ABCA9 MAP4K3 LRP1 FARP1 EGF UST INPP5E STUB1 STARD3NL TFDP3 PLCG2 CASP14 DDX59 RAMP1 MAP10 CTSZ HTR1D ESRP2 SMYD5 UPB1 PPP2CA DNAH7 LRP5 KMT2C GSTT1 NOL4L HMGN4 RCC1L LCOR LY6D RNF220 IFT38 WASHC4 NGB FBXW4 GNS SRP14 RAB11B KCNQ1 MACIR MYNN GJA1 RORA BRAT1 SNTB1 ZBTB7A OBP2A RAD54B ZBTB45 RFT1 KIAA0513 RHEB ZNF225 ABCA3 SCARA5 MIS18BP1 SWSAP1 PDCD7 SAFB2 NUDT19 SMPD3 HOXC13 VARS1 ATP11B SCRT2 CDC42BPB TNS3 GNA11 KLHL6 TTLL8 INPP5A FAM162B TNXB EDEM3 HEPACAM EHBP1L1 NKD2 CAT TMEM266 PPAT GRAMD2A AGXT P2RY1 TAL1 TPSG1 IRF2BP1 DOCK5 PASK CDH11 CACNG8 HRK ZNF607 KATNA1 HOMER1 SERTAD2 RRM2 NMRK2 PANX3 MRPL53 PIK3C3 PRUNE2 NUMBL QSOX2 DGKK ZFPM1 KIF3A KIF22 FBXO42 HUNK RSPO3 ANKRD6 REG1A NBPF9 SPHK2 SHISA6 BECN1 SOX15 DNAJC27 GOLGA3 KATNBL1 COL22A1 FBRSL1 CHST11 NAPRT PLEKHH1 SORCS2 TUBGCP2 EOGT RNASEL GJA5 TSHZ1 MMP2 SKIC2 CD81 RUSC2 OR51T1 FAM167A BICC1 CABP7 FMN1 DSCAML1 STX4 PTDSS2 PEX14 CYBA ZNF132 COPG1 PNPLA2 RASAL3 LEKR1 TRRAP CFAP184 TOP6BL PLA2G10 DDAH2 PREX1 TSC22D1 ZNF627 TUBB2B ARL11 PLAC9 FOXH1 AP3B2 SH2B3 TRAM1 DAPK2 ANKFY1 ATP10A MIER3 WDR70 GHITM TMCC2 DLC1 PPM1H LBH CLDN23 EVX1 SLC44A2 TRIM26 OSBPL7 EHMT1 NAP1L4 MRS2 RANBP9 PDSS1 MMP17 BTNL2 CCDC127 ZNF454 PGAM2 STK33 SLC16A1 NDUFS5 LMNB2 AOPEP SERP2 TRIM15 SHROOM3 LRRC14B ABHD5 SCD CDK19 LHX1 LCT MTNR1B THBS1 CELSR3 RCVRN DUSP26 ITGA9 TXLNA SHANK3 PHRF1 OTULIN EPHB3 SHROOM2 SHF SLC9A9 EIPR1 KIR2DS4 MYL12A KIF16B MFSD2B DOCK2 WWC2 PIWIL1 ACADS KLHL31 CARD6 TCF23 SLC25A4 ESYT1 SLC30A9 TRMT11 ARHGAP44 ELP4 TMEM121 CDK8 BIN2 ZFAT LMTK3 MAL2 RASSF10 KIF5B BCAN GNG13 TULP1 GRIN2B GPHRB SYNJ2 GMDS FAM120A ITGA5 CNIH3 ADAMTSL2 MORN3 CHM C3orf70 PEBP1 N4BP2 AMOTL2 TTC7B PRORP ITPRID1 FOXJ3 GDPD5 NRARP AUNIP MYOM2 TSG101 HLA-DRB5 GNB2 PFKP SHANK1 CCDC198 PARVB SERPINB1 CORO1C TTBK2 STPG2 BCL2L2 HECA POM121C C18orf21 ATOH8 BASP1 ERCC3 CTTNBP2 ABLIM3 EEPD1 MUC16 PIEZO1 NUFIP2 GIPC3 SLC25A22 SLC12A8 ERICH1 ZNF148 CACNA2D1 NXPH1 WRAP73 COLEC10 SKI RSPH3 HTR6 RIMS4 STX5 DBX2 INTS3 SYNGAP1 KIAA0825 CDIN1 KLF3 GRIN2C PHLDA2 DDN RIMKLB PPP2R2A FAM171B PISD TMCC3 RPAP1 FHL3 GPC1 SFT2D2 CHMP6 MYO10 BMP2 ZNF787 KCNA1 RAB3B ARPP19 SLC6A7 WDFY4 LMX1B DMC1 ADAMTS2 HOXA7 PLA2G4D PDK4 HS3ST1 CDC20 CNIH1 AFF1 FAT1 METTL14 UXS1 CCDC134 C1orf185 SNX24 BMAL2 ALKBH3 IL17RA MRPL54 TBKBP1 GATAD2A MALL GTF2F2 RAB6B FAXDC2 MEIS1 YBX2 HIGD1B ENO1 GALNT17 ZNF202 AP2A2 SUSD3 NGF RPS5 RUNX1 ALPK3 FCRL4 BNC1 DENND3 POLR3A USP34 SLC9A7 EIF3D DUSP1 HLA-C ELF2 SRCIN1 TBL3 BARX2 SH2B2 TRIM62 PPP1R3B EPHA8 CCDC83 RAB19 BBS5 HBQ1 PPY KCNA4 EVX2 PRPF6 COPRS PHLPP1 IQSEC1 SETD1B FSCN1 ABCA4 RAI1 OLFM2 XRCC5 AGPAT5 ST8SIA2 CLN6 TRAPPC12 UBE2Q1 SLC15A4 NDUFA10 GIGYF1 FTL GNA15 MAGEE2 NAGK PFKFB3 RNPC3 DYNLT2B ASCC3 ST14 RBFOX3 TRAP1 MAP2 M1AP NT5M KPNA3 CCKBR ARR3 TM7SF2 CCR8 CCN1 DAP STOX2 TRIM40 ARMH4 IDE CDH6 STXBP6 ESRRB SLIT1 TIMP2 MED12L PDIA6 TNN GALR3 CFAP97 TSNARE1 ZNF467 PIP5K1C SCAPER GTF3C3 LIMK1 EVI5L ISL2 ZHX2 KATNB1 NKAIN2 EEFSEC YWHAG SH3PXD2A OPN5 ZNF471 DSCAM WDR18 ADGRD1 GAREM2 DUS1L CFAP90 MICU3 PGBD5 TSBP1 NCLN KLF12 B3GNT3 CXCR1 PDZD4 HACD2 EBF1 ALB ECT2 TEAD1 IBA57 ITGB6 SDK1 MEX3C ABCB1 NTN4 FBXL12 EPHA7 VKORC1L1 ETFB LCE6A DENND1A CPNE8 NMNAT2 DLGAP2 KCNQ3 FGF14 ZNF587 PRKG2 DDX41 ST8SIA1 ACTN3 NLRC5 HADH HEPHL1 ADARB2 EMD PSMD6 FAM110D BMP8A ATPSCKMT RNF168 KCNG2 GPR132 CYTH3 NTSR1 FOXK1 MCF2L2 PON1 EPHB1 HCRTR2 SHB SERPINA3 BORCS5 LYSMD4 MGAM MARK4 SLC7A1 OR5K2

Column: ALL-79-3385-s003.xlsx-S13-Unnamed_10
Genes (1711): KIF3A MSI2 GPR180 HBQ1 RHCG RGS2 RHOG NME8 CNR2 TSC22D3 ADARB2 CYFIP1 ARHGEF17 KLHDC8A SLC16A2 TRIM15 MXI1 FBRSL1 FANK1 XKR5 DENND2B KIF5C MYO1G SCUBE1 KLK13 WNT3 SFN KRABD3 TSNARE1 GALNT17 HCN3 MMP14 VWA5B1 FAM53B FAM163A ASIC2 DPT HOXA5 H3C2 SFMBT2 SMARCC1 KCNS3 ADCY1 AKR7A3 DIPK2B CDK2AP1 PRR23C WNT7B THOP1 TMEM121 EPOP HIC1 DLX2 FMR1NB ADAMTS19 MBTPS2 PANX1 ZNF496 MACF1 GARIN2 STK3 MAML3 P2RX3 PATL2 TLL1 RAD9A SHANK3 ZNF513 ANK3 RAD21 HCRTR2 PLAAT1 ZMYM4 GOLGA3 IGLON5 YJEFN3 APOLD1 RAB38 RTN4RL2 DENND3 PLXNC1 SCN8A ZNF573 HEXB IL21R RRAGC TECR F2RL3 S100A9 GRK7 SOX1 VWF CELF6 CRNN TMEM229B FOXE3 HRG FIS1 ACSM6 GRM6 UNC5B KCNS2 TCF25 CCNG2 FN3K PCDHB8 TOP1MT SP9 LHFPL3 GOLGA4 MXRA5 ITGA1 NCOA6 SETD9 YIPF4 CDH15 NAV2 COL4A4 F2 ADAM11 NGEF KCNA4 RAB40C GTF3C3 ADAP1 RTN4RL1 PELI2 PKDCC NEK10 SNCAIP VAT1L IFI27L2 HK2 TNXB TESK1 SLAMF1 APLN HOXD9 NUP133 NALF2 NOTCH1 RPS6KA2 SH3TC1 NFIA SCML2 EPN3 GAL3ST4 LNPK CDH3 S100B DNAJC19 DEFB129 RILPL1 SPG7 INPP5A TRIM71 GPC1 PPP1R10 RPH3AL GRIN3B KCNS1 MED12L OLFML2B LUZP2 EPHA7 ZNF469 ACRBP SLC22A8 MTSS2 LSM4 TMEM245 GSX2 ZNF256 GPM6B RNF157 CLN8 LVRN DBNDD1 AQP12A KCNH8 SHANK1 HSD17B12 KDF1 PRDM5 PDZRN3 STK25 CNGB3 RFX4 KRT33B AHRR PAX6 CDH20 ZNF471 ZSWIM4 TMED9 RPS6KL1 PSMD7 POLR1A TEDC2 KLKB1 ORAI3 FBXL12 ZC3H18 MGAT4C ZBTB46 OTX2 HTR2C ALKBH5 PCOLCE2 WDR37 ANKRD33B RBM25 ULBP2 PKNOX2 SNX8 SLC16A5 DGKQ CAMTA1 AMZ1 PXDN ATP10A CDH1 ST8SIA2 CBFA2T3 SCNN1B IFITM3 TMEM26 MOB3C CSNK2B RPS13 NR2E1 IWS1 TCAF1 CLNK HIP1 LPCAT1 RBM47 CCDC177 PLXNA3 NKD2 GRB10 DOC2B FIGN OR8B3 DSCAM PGGHG HSPA4 TEAD3 CCND2 PCGF3 NRL UTRN C1QL1 CDH11 ABCA9 SIAH3 MPP2 GLI2 WWOX CYP1B1 CCL5 COL20A1 ZDBF2 CFD GAK HOXD12 DKK1 CCL7 CHD9 FGF3 PTGER4 KIF6 IGSF9B TADA2B PPP1R35 SCFD2 AQP2 GPR141 CELF3 IGFBP2 CMTR1 ARL4D CLDN11 OR2C3 ST8SIA3 PTOV1 TSBP1 RBFOX3 B3GNT6 SDC2 EBF2 CHST2 FHL3 FRMPD1 DNER SLITRK4 CRYBA4 TSHZ3 APC2 KLF1 TNFRSF8 FARS2 WDFY2 SASH1 MEX3D NPR1 RSPH9 MRPS14 BFSP2 MECOM OVOL1 PON3 SOX7 OTX1 RIPK4 FOXP1 CALML5 GALNT1 ST6GALNAC5 MUC2 ANO8 RFX8 SNAPIN TMEM267 DCBLD1 NEURL3 CYP26C1 KLHL2 CLN6 ZNF862 ZC3HC1 SYT2 SH3GLB1 PPFIBP2 UNC79 TMEM128 SERTAD2 LSM2 HTT IQCF2 ATP6V1B1 SV2A GNG7 TMTC1 CNTNAP2 GET4 AK8 CEACAM18 IGFL4 PDCD2L IGFL3 CRAMP1 TPPP RAB30 ARHGEF16 TLL2 LRRK1 AWAT2 PGS1 CLINT1 SHROOM1 DGAT2L6 VWC2 NKAIN4 TBCD C18orf21 CAMKMT TENT5A SLC6A17 PGAP3 LRRN4 MAP2 MARCO FOXI2 NFATC4 ZFPM1 PHETA2 LGI1 XKR8 B3GNT4 HIF3A GPR153 CENPU PPM1L GALNT18 GRK5 EXD3 KLHL34 MTSS1 NME4 BCL3 CCDC183 RXRA EOMES PDXK MST1R PROX1 SNTG2 RDH12 MFAP4 ADCY9 VWA7 UBXN1 YWHAG HGFAC PTCHD4 COL23A1 CCDC63 IGSF22 KIAA1549L SV2C ALDH1A3 OPCML DGAT1 TMEM115 GRID2IP ARHGAP31 ICMT F13A1 ZBTB20 TRAT1 KCTD12 TLX3 DNAH2 MCTP1 GATB MINDY4 UNKL CERS3 COPRS NT5E MGAM EFCAB11 PGK1 PLA2G12B OTULIN SRC MYH9 MISP HLA-DOA ZNF304 FBRS HADHA RUBCNL PRUNE2 LMCD1 PMP2 MYO1D POU3F3 IGFBP6 NLGN1 REEP4 RASAL1 LRRC74A HSD17B8 HOXA2 RPS21 NRK TWIST1 ETS2 RASD2 MRPS28 SMCR8 ARHGEF26 SP2 CPLX1 ACTN2 CDH13 GNA11 PRPH TRIM61 CYB5D1 EMX1 OR4S1 MDC1 SLX4 POPDC2 MAP3K9 PPP1R3G ARSD METTL21C DNAH3 FARP1 CYP26B1 ZNF627 RDH10 TSKU EIF4EBP1 RIMS4 EIPR1 PRM1 PARM1 NTM HOXB4 WDR45 MAFA SNX32 ADGRB1 MBOAT2 TARBP1 SLIT1 NKX2-4 CH25H KLF12 HLA-C FRZB TOLLIP RUVBL1 MAGEC3 ADAMTS17 UBD TPST1 SPACA3 LCN6 ZFP36 KRT6B CDK14 DYNLT5 NCR3LG1 PPP1R14A GPR26 SERTM1 GPR50 MAP2K1 CDH8 CCNI2 C11orf16 CELSR1 DSCAML1 FOXN3 TBC1D22A OR2J3 VSTM2B SPRY2 B4GALNT1 CELSR3 WDR70 PTPN14 MPPE1 SIT1 RSBN1L DDX39A GALNS LSAMP CRACD SMYD2 EPHA4 C10orf90 POU2AF1 BHLHE40 GREM1 ARHGAP40 YIPF6 ZNF100 CCL11 VSIG2 HLA-E CUBN LY6G5C CMIP TMEM175 NKX2-6 TMEM163 GINS1 ATP5MC2 ALDH3B1 TRAPPC3 PHB1 APOL5 NBN INSM2 SMIM15 AKR1E2 SPNS2 DYRK4 CFL1 NKX3-2 GUCY2D ELAVL1 MIOX POU4F1 CTSK LCE4A HOMEZ PRKCQ CORO1A UNC5D SLC22A16 STK32B METAP2 ZNF346 OLIG2 RTL3 SDR39U1 PCK1 ZNF467 ZNF703 C2orf78 STX8 SOX11 KRT76 OSBPL6 FAM91A1 USP48 TOPAZ1 CXCL6 RBX1 ICAM5 MGMT CSTL1 ZCCHC14 SPCS3 SLC16A12 TBX10 CACNG2 ANKRD6 PADI1 LSM14B FGD6 WDR54 PIM3 DNAJC18 EDRF1 NR0B1 KDM6B GNG13 EN1 GHR FFAR4 EP400 SLC51A COL4A2 TF C8orf76 KCNV1 PDZD2 DNAH10 ZDHHC21 TAL1 SNED1 LHX1 EPPK1 ARHGEF28 SLC45A1 ERICH6B LZTS2 COG3 STK35 ZNF844 NFRKB VPS52 WNT3A GABRG3 NKX1-2 HLA-B EN2 PGLYRP1 HRK B2M CREG2 IAH1 KIFC1 STMN2 GAST KRT35 ZIK1 KCNQ1 DCP2 FAM120A NPPC LGALS2 GABRQ TDRD5 MEGF6 PLXDC1 LMF1 BLK PPP1R16B GNA13 RPL19 STRA8 PLEKHH2 PRKX NACAD TMEM187 FCGBP DDN PPM1D PIP5K1B CA5A LAMB2 SLC22A4 TRPC1 HLCS FASN NEUROD2 ITIH2 SLC9A8 KCNK4 PLEKHA7 SPIN1 TTLL8 AEN PIEZO2 ZNF341 ACAP2 BRINP2 RTBDN ASAP1 METTL16 MCMBP GDF10 CLPTM1L PZP MIIP TEX26 P4HA3 AGMAT NLRP10 ZNF395 TOMM40L NDUFAF6 JSRP1 TEX2 PPP2R2C BRD1 ZSCAN21 DEPTOR KCNJ10 SNX22 MUC21 GPR119 RHBDF1 YBX2 TEKTL1 ARPC1B EVC APOF AKR1B10 ANXA8L1 SECTM1 ALX4 PEAK3 MEX3C ID4 NIFK TSPAN5 KCNG2 AQP5 AGO4 ZFR2 TRABD RBM22 GABRB1 AGPAT4 EOLA2 NBEA BCL6B TFR2 CUL1 KDM4B DIP2C GPR176 VCX DPM2 NSUN6 CLASP2 NUDT10 SLC9B2 ANKRD11 BOK GALNTL6 C1QL2 NPFFR2 ADAMTS16 WFDC1 TCF7L1 CELA1 LRP1B ZNF491 CST3 CEACAM6 A2M RNF144A NID1 SDK2 RIMBP2 ANKRD34A F12 MANBA OTOF PGAP4 STOX2 BCL2L13 KLF16 CARD14 PGD ZNF347 SLC12A7 CXXC5 SPMIP5 ZNF536 FBLN5 DSE PLEK2 OLFML2A KY GTF2F2 PCNX3 MLNR TMEM132D WSCD1 B3GAT2 LDLRAP1 TRAM1L1 NHSL2 CCDC186 PRKCE CRYBB1 CDO1 CWC27 ZC3H11D XYLT1 LZTS1 DOCK5 GRB7 SCAF8 SEC24D INAVA WDR11 FAM184B MED17 MACROD1 BARHL1 GRHL1 PLEKHA8 TXK EFHD1 ACKR1 SLC43A2 SST GNMT HACD3 IGFBP4 SLC10A1 TTC7B SNX9 PLEKHG7 SORCS2 NTN3 KRT5 ORMDL3 KRT19 MC3R DNAAF11 PIP5KL1 GPR39 CFAP251 KIAA0513 LMX1A MGARP OPRPN SSC5D NMRK2 SGK1 OR10R2 PRR5L NUP210 ARID3C IL1RAPL2 SUSD3 RNPEPL1 SEC14L5 NGF RALGPS1 SHE FUT9 RUNX1T1 COLGALT2 VIPR2 ZNF420 MYO16 HMCN1 ANKRD30B NRBF2 BARD1 CACNA2D1 TLE4 NECAB1 LRP4 NTSR1 VWA3A LMTK1 DRD5 EPS8 PAX9 GAL3ST1 ESRRB PRXL2A SAMD14 CHCT1 DENND6A TAB1 TMEM263 RP1 MSX1 ARPC1A NLGN2 EHD4 CHRNB4 TUBA4A TRHDE LONP1 ZNF879 ARID3A BMPR1A DNAH17 SETD1B WDTC1 POM121L2 DOK5 OR4K1 RFWD3 KLHL24 JPH3 ANP32A ELOVL2 MCM6 QDPR MTHFD1L FMN1 ABCA3 SESN2 CDH5 C3orf52 PSMD9 SOWAHB RASA3 WTIP POFUT4 PSMG2 ZNF735 NXN SLC6A3 ZNF572 MED21 PDSS2 RAB11FIP4 ELP4 DOCK4 B3GNT8 GPR150 DBX1 CARD11 TCERG1L HEPN1 LANCL2 FER FGD4 ADCY2 ANO9 UPF1 ZNF578 PAPPA UST EXOC8 PYCR2 CDC42EP1 GLI4 SGMS2 SOST PRPSAP2 PPRC1 SEC63 CNTN6 FYN CXorf66 KLHL14 GXYLT2 MGST2 TMEM154 FGF19 RETNLB SNX29 UPK1B MACO1 NOTUM RASL12 CTRB1 NUDT16 THSD4 CST6 GALNT9 PRICKLE2 LDLRAD3 HLA-A NUDCD3 ZNRF1 MYLK2 SACS CFAP77 C2orf72 PLEKHH3 EPB41L4A ALOX12B GRAMD2B HSPA2 SLC6A18 ASPNAT FBXO10 PARD3 KIRREL1 SNN LAMA1 PHAX WIPF1 STMN3 SRD5A3 ABCA5 HS6ST1 ATP8B3 SIM1 PLA2G10 LPAR2 PNPLA2 SPON1 SLC8A2 RGS6 CBR3 NRN1L UTS2B DACT3 IQGAP2 PGLYRP2 ZBTB45 GIMAP4 C3orf18 YPEL2 VANGL2 AXIN2 PIK3CA GDPD4 COL4A1 DRD4 HOXA4 SOHLH2 CLIC6 EPHA6 BMP15 BAHCC1 MAL2 ZC3H3 SLC16A10 ZHX2 PPM1E CIMAP3 FAM241B GREB1 MAPK15 LOXHD1 CEP85 TMEM132B ZNF492 MTG1 PRKD3 SHANK2 MLLT1 TNRC6B EHD3 LRRC73 PRRC2A GPX3 ZNF721 PAGE3 ITGA2B HCFC2 RETREG2 SLC35F3 KCP ARHGAP20 TDRD1 NHLRC1 ZNF253 CMTM6 SYNDIG1 WBP2NL PDE4C PNKD ROBO3 RELB SEC16B COL5A1 ATCAY KCTD5 PCDHB11 ZNF787 RNF126 HSP90AA1 PDE11A FAM120B DMWD SLC38A9 NMNAT1 TBX1 PROSER2 BRF1 PGR CT83 PROKR1 ASB12 POPDC3 TELO2 PTGER2 PLXNA2 CHD7 FRRS1 BCL7B APCDD1L VRTN EBF3 ISL1 DIXDC1 FRYL WDR18 FRA10AC1 SP6 COXFA4L2 SEMA4B MAML2 OR4K2 EVX2 ZNF280C TUFM NOL4L TTC39A DGKZ DAB2IP MAST1 RRAGD ZNF396 WRAP73 ITGAX BMPER QRICH2 KIRREL3 AGTPBP1 PF4V1 ERP27 BNC1 PTPN21 MYORG PROC SLC60A1 IRF2 VAV3 SYTL2 GIGYF1 LHFPL6 SCLY NANOS2 CEP72 PTPRG TLR5 IL2RB HPCAL4 HOXC9 FIGLA FNDC7 NMUR1 DCC EPHB1 ZC3H15 UBASH3B MT1F CHUK ZNF563 SLC7A4 STARD10 FAM20A FLOT1 TECTA RAG1 IGF1R PAX1 ASH1L ANKRD22 ZNF283 S100A11 GAREM2 FLCN ADCY5 ATP2C2 CAPS2 BARHL2 SLC6A7 DOT1L SPTBN4 GRAMD4 MAPK8IP1 GP5 KRTAP27-1 CFAP276 FDFT1 AP3B2 DNAJC6 DTX1 FAM81B JAKMIP1 RADIL CDH4 SLC45A3 SIGLEC9 SLC6A11 RTKN SP4 PLLP PDE4A RMI2 PIEZO1 C1GALT1 CTNND2 EFNA5 L3MBTL4 NTN4 SOBP CCDC102A HS6ST3 PJA2 NSMCE2 FADS3 SLC6A1 NEK7 WDR93 KCNV2 MEFV CDH6 GPR137B SRSF7 SEPHS1 FBXL7 NOD2 SLC24A2 BDKRB2 PYY TGIF1 FSCN1 MAGEC2 KAT6B NEU3 LRP11 HLX NOTCH3 UBL3 ZNF331 R3HDML NAPA FGF23 PNLIPRP2 KRT8 KLHL29 FERD3L PACSIN1 CHST13 ZNF35 MKRN3 STARD7 BANF2 HFE TARS1 NPHP4 ITPR3 SH3RF2 ADGRB2 SLC44A4 LAMA5 AGRN VNN1 HELZ2 GPAT4 SCAND3 RHEX ADIPOR2 FUCA2 STX12 TACR3 SLC35F1 ADGRD1 FAM162B EXT1 ZBTB42 AFF3 TRIM68 CRABP1 MX2 ZBTB44 BBOX1 ZNF417 NUFIP2 SYT8 NGB EGFL8 IFI30 TRPM8 TBX18 ADORA2B FKBPL TNPO2 OR5T2 EVI5 PIM2 NXPH1 ACP4 RPL39L TMEM86A NRN1 ACADS LAPTM4B ZFPM2 RIPK1 MROH6 TBC1D10B VDAC1 FAM8A1 RPUSD1 MUC5B HPX MCC LYRM9 ERI3 B3GNT7 HBA1 XKRX NR2F1 ARHGEF6 TSPAN33 ATP6V0D1 DEUP1 PRTN3 NTN1 TRAPPC10 ASXL2 PLXDC2 PFN3 SOX12 LGALS7B WNK2 TBX4 TPSD1 FOXN4 CD3G MAB21L3 OR51E2 NKX6-2 OR5W2 ZNF658 AEBP1 COL16A1 TRIO CREB3L2 FABP5 NOL10 EPO EEA1 TRIM31 SKIC8 SNRPF IGDCC4 GLI3 TNFRSF1B NDUFAF4 NXT2 MYOM2 MIER2 PSD3 NR2C2 ANKRD7 KRT7 HUNK HRH1 CSGALNACT2 AMER1 GRK1 TMPRSS9 SNRNP48 PKD1L2 GPR78 PLD4 TAAR2 MFHAS1 RIN3 VSX2 PDE4DIP ESPL1 GADD45GIP1 CUEDC1 HECW1 JARID2 AMOTL2 FLVCR2 TLCD3A ZFYVE28 ULK1 TBC1D12 ALKBH7 SLC30A3 DPF3 TRMT61B DDB2 LGI2 LGR5 MGP EPHX2 ZNF579 DDR1 TTYH3 NLRP4 HLA-DQB1 UCN ZNF202 PHF8 FNBP1 CCL28 DPY19L1 MYO15A PEAK1 MAP7 NLRP6 KCNH4 PF4 RAB25 CNOT10 KCNE3 OSBP2 INKA2 DIRAS3 LNX1 PRIM2 TMEM233 ADAMTS9 ITPR2 PIP4K2A CCR1 LMTK3 COBL SDK1 BOC ADCY4 UTP20 IGSF21 IRF4 WFDC12 MSH2 NFIX ZNF423 TNFSF10 SHF MEF2D SYT13 SLC5A5 LHFPL2 CEMIP ZNF101 DPYD SLFN12 ADAMTSL3 POU2F2 TC2N GRIN2C RAB19 PIWIL1 JAZF1 GALNT12 NEURL1B CABP7 PXT1 OR9A2 OR10W1 APOA1 FAM161A RHO FLT3LG ATXN7L1 ENPP4 ATG5 ELMO1 CERS6 TSHZ1 PRSS54 KISS1R CGB7 CLMN TMC8 SLAIN1 VNN2 ZNF622 NID2 PRR35 TRIM58 NPTX2 PRMT8 HDAC4 RSPO3 MAOB TLE1 SESTD1 SPRR2F CD53 FGF12 RAB42 ECEL1 CDK5R1 ETV6 WNT10A HLA-DPA1 CEACAM3 CCR6 CFAP73 CPNE5 HEY2 TMEM132E PRDM6 CDX2 B4GALNT4 RNF215 GML CIP2A DEGS2 IFT140 GRHL2 NAGA CATSPERG RIOK3 PCDH20 GLT1D1 DIO3 SLC33A2 SLC1A5 PIM1 CACNA2D3 GNAI2 SHISA6 IMPDH2 ANTXR1 KSR1 ZNF480 TNF ITGA9 METAP1D DENND1A GNA12 CSMD1 EHMT1 CCDC136 PTGFRN CLEC16A MATN3 SAMD11 PRLR DLGAP2 HOXB2 FBXW10B KCNJ12 EPC1 ANO3 SRCIN1 MMP17 ELFN1 LARGE2 CUX2 ARID5A ERGIC1 AGXT2 STK32C CCNP OR6K6 RASL11B ZNF69 TMTC2 HS3ST2 TTC33 BAHD1 C1orf159 KIF16B WWC2 PARP12 HDLBP NRSN1 CFAP410 PLA2G4E UVSSA RAF1 STPG1 DAB1 SIX3 TMEM170B BDH1 TMEM151B CXCL13 HERC2 SLC9A3 TMEM97 ZNF264 BCL2L15 GRIP1 CBX1 ITGAE ASB18 MINAR1 SLC26A1 PTGES APC PDZD4 LRRC3B ROR2 LRRC28 NALF1 MGAT5 GMCL1 SKI XIAP CDC34 SFRP5 STC2 PPP1R3E C1QB BRSK1 FOXK1 AMPD3 SH2B2 RNF220 MRPL23 RAI2 NFKBIE CFAP90 KIF26A PLEKHA6 PEX14 SPEM2 CHRNB2 NAPG UBE2V2 SLC5A7 TSPAN10 ZNF853 CRTAC1 PRR15 PPP1R7 KCNN1 GSC IRS1 RNASEH2A GBP4 STRAP SLC35D3 BRAT1 OTUD6A TMEM161A ENTREP2 ILF2 SLC38A3 SEMA3E BRSK2 SELP SYNGR3 BSX TMEM158 TSPAN15 MNS1 IFT70A EPDR1 CDX4 WNT6 ARR3 SCAP MYOC ERN2 SLC35D4 GIPR IL6 ANKRD28 CIDEC STT3A FAM24B SPEF2 TRAF7 CLEC4E LRRC14B HSH2D HTRA1 FRMD4A WDR59 FGFRL1 KIF19 ASXL3 DLK1 SVOPL UTP3 C1QTNF9B RING1 HLA-DOB USP42 TMEM14A MYNN RALBP1 MPL ARHGAP45 SEMA4C KLHL21 CHGB FOXO1 FAM171A2
